Source: Rummagene, which extracts columns of genes from supplementary tables. Genes are given as human symbols even where the study used another organism, and not in the table's order.

Genes (12): C7 CD200 CD55 CD79B CD9 CLEC5A GPR183 IL1RN ITGA2B LRP1 PTGS2 STING1
Column: v1.xml-Table_1-Gene_Symbol

Genes (13): ADGRE1 CCL2 CCL7 CSF1 CX3CR1 CXCL1 CXCL14 EGR2 FOS POU2F2 PPBP SELE TBP
Column: v1.xml-Table_1-Gene_Symbol_1

Genes (24): C1QA C1QB C2 C3 CD40 CD59 CD80 CD83 CIITA CLEC5A CR1 CTSC FCGR2B ICAM1 ICAM4 KLRC4 KLRK1 LILRB3 LILRB5 MARCO MRC1 MX1 S100A9 SERPING1
Column: v1.xml-Table_2-Gene_Symbol

Genes (24): BCL3 CCL18 CCL24 CCL3 CCL4 CCL8 CCRL2 CISH CSF1 CXCL1 EGR1 EGR2 HAMP IL1B JAK3 MAF NFATC1 PLAAT4 S1PR1 SOCS3 SRC TFRC TGFBI TNFAIP3
Column: v1.xml-Table_2-IgG_vs_F_ab_2_1

Genes (10): CCL2 CLEC5A CSF1 CXCL1 EGR2 GPR183 IL1RN POU2F2 PTGS2 STING1
Column: v1.xml-Table_3-Mice_allografts

Paper: PMC7529968
